Paper: PMC3229113
Gene lists read by software from the paper's tables and supplementary files (Rummagene). Names were converted to human gene symbols, whatever the organism studied; row order is not kept.

Column: gmb-34-1-587-suppl1.pdf-0-Name
Caption: manually evaluated. Finally, 482 eukaryotic protein kinases and 39 atypical protein kinases were identified (**Table S1**)
Genes (31): AKT1, ROCK2, RPS6KA4, MASTL, MAST1, MAST2, CDC42BPG, RPS6KA5, PKN2, PRKG2, ROCK1, PRKX, PRKG1, MAST4, GRK1, LATS1, AKT3, PDK1, RPS6KB2, GRK4, STK38L, GRK2, GRK3, GRK6, AKT2, CIT, PKN3, PKN1, LATS2, MAST3, GRK5

Column: gmb-34-1-587-suppl1.pdf-0-Symbol
Caption: manually evaluated. Finally, 482 eukaryotic protein kinases and 39 atypical protein kinases were identified (**Table S1**)
Genes (41): PRKX, PRKCD, PDK1, PRKG1, ROCK2, LATS1, PRKCA, PRKCH, PKN1, PRKCB, PRKCZ, GRK1, AKT2, MAST1, PRKCI, GRK2, RPS6KA5, AKT1, GRK7, RPS6KB2, PRKCQ, PRKACB, PKN2, STK38L, CDC42BPA, GRK5, PRKCG, MAST3, PRKCE, PKN3, AKT3, GRK4, CDC42BPG, LATS2, GRK3, RPS6KB1, PRKG2, ROCK1, PRKACA, STK38, MASTL

Column: gmb-34-1-587-suppl1.pdf-0-Family
Caption: manually evaluated. Finally, 482 eukaryotic protein kinases and 39 atypical protein kinases were identified (**Table S1**)
Genes (7): DMPK, MASTL, SPG21, PRKG1, AKT1, PKN1, PRRT2

Column: gmb-34-1-587-suppl1.pdf-1-RSK1
Caption: manually evaluated. Finally, 482 eukaryotic protein kinases and 39 atypical protein kinases were identified (**Table S1**)
Genes (38): STK32B, BRD4, TRRAP, PDK2, PRKDC, RIOK2, BCR, SGK1, BRD3, ADCK1, RIOK3, ATM, WHR1, ADCK2, MTOR, BRDT, BCKDK, COQ8B, TWF1, FASTK, TAF1, SMG1, ATR, SGK2, RPS6KC1, RPS6KA6, HSPB8, RPS6KA3, SGK3, STK32C, RPS6KA2, COQ8A, RPS6KL1, ADCK5, BRD2, TWF2, RIOK1, STK32A

Column: gmb-34-1-587-suppl1.pdf-1-RPS6KA2
Caption: manually evaluated. Finally, 482 eukaryotic protein kinases and 39 atypical protein kinases were identified (**Table S1**)
Genes (49): RPS6KC1, FASTK, MTOR, HSPB8, TRPM6, WHR1, ALPK3, BRD3, ADCK2, PDK3, SGK3, PRKDC, RPS6KA6, BRDT, PDK1, TWF1, COQ8A, PDK2, RPS6KA3, PDK4, SGK2, ATM, ADCK5, RPS6KA1, RSKR, TRPM7, ADCK1, SMG1, ALPK1, RPS6KL1, SGK1, TAF1, BRD4, TRRAP, TWF2, BRD2, ATR, COQ8B, STK32A, BCKDK, EEF2K, RIOK2, STK32B, ALPK2, TRIM33, RIOK1, BCR, RIOK3, STK32C

Column: gmb-34-1-587-suppl1.pdf-1-RSK
Caption: manually evaluated. Finally, 482 eukaryotic protein kinases and 39 atypical protein kinases were identified (**Table S1**)
Genes (9): RPS6KA5, BCR, HSPB8, SGK1, TWF1, TRIM24, TAF1, WHR1, FASTK

Column: gmb-34-1-587-suppl1.pdf-1-RSK_1
Caption: manually evaluated. Finally, 482 eukaryotic protein kinases and 39 atypical protein kinases were identified (**Table S1**)
Genes (8): ATM, ATR, RIOK2, RIOK1, SMG1, MTOR, TRRAP, PRKDC

Column: gmb-34-1-587-suppl1.pdf-2-TIF1b
Caption: manually evaluated. Finally, 482 eukaryotic protein kinases and 39 atypical protein kinases were identified (**Table S1**)
Genes (36): DCLK3, CASK, BRSK2, STK17A, DAPK3, HUNK, MAPKAPK2, DCLK1, DAPK1, BRSK1, MARK2, MARK4, SIK2, NIM1K, STK33, DCLK2, MARK3, PRKAA2, MELK, DAPK2, MAPKAPK5, PRKAA1, MARK1, STK17B, STK40, STK11, MKNK2, PASK, PNCK, SIK3, CAMKV, MAPKAPK3, MKNK1, CHEK1, SNRK, MYLK3

Column: gmb-34-1-587-suppl1.pdf-2-Unnamed_0
Caption: manually evaluated. Finally, 482 eukaryotic protein kinases and 39 atypical protein kinases were identified (**Table S1**)
Genes (44): SNRK, STK17A, DCLK3, PNCK, HUNK, MAPKAPK3, NUAK1, MARK2, STK17B, CAMK2G, MARK1, SIK3, CAMK1G, BRSK2, MYLK3, MAPKAPK2, MARK3, STK33, MKNK1, MARK4, CAMK2D, MKNK2, CAMKV, PRKAA2, CAMK2A, STK40, CAMK1, CASK, DAPK1, DAPK2, MAPKAPK5, BRSK1, MELK, CHEK1, STK11, DCLK2, PASK, DAPK3, PRKAA1, CAMK2B, SIK2, CAMK1D, TRIM24, NUAK2

Column: gmb-34-1-587-suppl1.pdf-2-TIF1
Caption: manually evaluated. Finally, 482 eukaryotic protein kinases and 39 atypical protein kinases were identified (**Table S1**)
Genes (6): CASK, CAMK4, CAMK1, DAPK1, TRIM24, CAMK2B

Column: gmb-34-1-587-suppl1.pdf-2-Unnamed_1
Caption: manually evaluated. Finally, 482 eukaryotic protein kinases and 39 atypical protein kinases were identified (**Table S1**)
Genes (9): SIK2, SNRK, PASK, MELK, CHEK1, NIM1K, HUNK, ATP7A, MARK1

Column: gmb-34-1-587-suppl1.pdf-3-SgK085
Caption: manually evaluated. Finally, 482 eukaryotic protein kinases and 39 atypical protein kinases were identified (**Table S1**)
Genes (31): VRK1, MYLK, CDK9, CDK10, CDK3, PIM1, CSNK1A1, TSSK3, SPEG, CDK6, TTBK1, CDK7, CDK5, PKD1, MYLK2, PKD2, VRK2, TSSK1B, CHEK2, CDK2, CDK8, PIM2, CSNK1G2, TTBK2, CDK4, TSSK4, TTN, PSKH1, TSSK6, VRK3, TSSK2

Column: gmb-34-1-587-suppl1.pdf-3-MYLK4
Caption: manually evaluated. Finally, 482 eukaryotic protein kinases and 39 atypical protein kinases were identified (**Table S1**)
Genes (43): CDK4, CSNK1A1, TTN, SPEG, CSNK1E, TRIB1, TSSK6, CDK2, TSSK4, MYLK, VRK1, CDK5, CSNK1G1, TSSK3, PHKG1, PRKD3, PSKH1, PIM1, CDK10, TSSK1B, PRKD2, MYLK2, CSNK1D, CDK6, CDK9, CDK7, VRK2, CHEK2, PIM2, TRIB2, TTBK2, TRIO, CSNK1G2, PRKD1, TSSK2, OBSCN, VRK3, CDK8, KALRN, CDK3, PHKG2, TRIB3, CDK19

Column: gmb-34-1-587-suppl1.pdf-3-Unnamed_0
Caption: manually evaluated. Finally, 482 eukaryotic protein kinases and 39 atypical protein kinases were identified (**Table S1**)
Genes (6): CDK9, CDK8, CDK10, CDK4, CDK7, CDK5

Column: gmb-34-1-587-suppl1.pdf-4-CHED
Caption: manually evaluated. Finally, 482 eukaryotic protein kinases and 39 atypical protein kinases were identified (**Table S1**)
Genes (38): DYRK1A, CDKL3, CILK1, DYRK3, MAPK8, MOK, GSK3B, NLK, CDK15, CDK18, HIPK1, CLK4, CDK11A, HIPK2, CDK12, CDKL4, CDKL2, MAPK9, CLK2, DYRK4, CDKL1, SRPK3, SRPK1, HIPK4, SRPK2, CDK17, CDK14, CDKL5, CLK1, DYRK1B, MAK, MAPK10, CLK3, DYRK2, GSK3A, HIPK3, CDK20, CDK16

Column: gmb-34-1-587-suppl1.pdf-4-CDC2L5
Caption: manually evaluated. Finally, 482 eukaryotic protein kinases and 39 atypical protein kinases were identified (**Table S1**)
Genes (47): CDKL1, CDK15, MAPK10, MAPK8, DYRK1B, CLK2, HIPK1, SRPK1, MAPK14, CDK11B, MAPK13, MAPK6, CLK1, CDK12, HIPK4, CDKL5, MAPK9, MAPK12, CDKL2, SRPK2, HIPK3, MAPK4, NLK, CLK4, CLK3, MAK, CDK14, PRP4K, GSK3A, MAPK7, CDKL3, DYRK1A, CDK20, CDK17, CDKL4, CDK18, DYRK3, DYRK2, MAPK3, SRPK3, HIPK2, MAPK1, MAPK15, CDK16, CILK1, GSK3B, MAPK11

Column: gmb-34-1-587-suppl1.pdf-5-AurA
Caption: manually evaluated. Finally, 482 eukaryotic protein kinases and 39 atypical protein kinases were identified (**Table S1**)
Genes (32): AURKC, SBK1, NEK5, NEK11, NRBP2, NEK6, NRBP1, NEK7, NEK1, PINK1, PDIK1L, NEK4, TBK1, TEX14, TP53RK, GAK, NEK3, NEK2, UHMK1, ERN1, AURKB, BUB1, NEK10, STKLD1, AAK1, NEK9, MOS, STK35, NEK8, BMP2K, BUB1B, CDC7

Column: gmb-34-1-587-suppl1.pdf-5-AURKA
Caption: manually evaluated. Finally, 482 eukaryotic protein kinases and 39 atypical protein kinases were identified (**Table S1**)
Genes (40): CSNK2A2, SBK2, UHMK1, NEK3, BUB1B, NEK6, IKBKE, NRBP1, GAK, MOS, NEK4, CSNK2A1, PINK1, AAK1, NEK5, NEK10, NEK9, PDIK1L, RNASEL, STK16, STK35, AURKB, TP53RK, NEK2, IKBKB, TBK1, HASPIN, BUB1, TEX14, NEK11, BMP2K, NEK8, CDC7, CAMKK2, NRBP2, CAMKK1, ERN1, CHUK, NEK7, AURKC

Column: gmb-34-1-587-suppl1.pdf-6-SgK196
Caption: manually evaluated. Finally, 482 eukaryotic protein kinases and 39 atypical protein kinases were identified (**Table S1**)
Genes (37): ULK3, MAP3K6, MAP3K5, MYT1, SCYL3, PIK3R4, TBCK, MAP3K8, GUCY2C, MAP3K3, MAP3K2, NPR2, NPR1, MAP3K4, PLK5, PLK4, SCYL1, EIF2AK4, OSR1, TLK1, MAP3K1, PLK2, ULK4, ULK1, GUCY2D, EIF2AK1, GUCY2F, EIF2AK2, MAP3K7, PLK1, TTK, TLK2, ULK2, EIF2AK3, PBK, PLK3, SCYL2

Column: gmb-34-1-587-suppl1.pdf-6-MGC15166
Caption: manually evaluated. Finally, 482 eukaryotic protein kinases and 39 atypical protein kinases were identified (**Table S1**)
Genes (48): PLK4, STK39, SCYL1, MAP3K2, ULK4, WEE1, ULK2, WNK4, GUCY2F, PLK3, STK31, PLK2, WNK1, PBK, MAP3K6, PLK1, ULK1, PKDCC, GUCY2D, GUCY2C, TLK2, MAP3K15, PKMYT1, WNK2, MAP3K4, NPR1, MAP3K19, EIF2AK1, SCYL2, TBCK, MAP3K1, EIF2AK2, PXK, NPR2, DSTYK, EIF2AK4, MAP3K5, PIK3R4, EIF2AK3, TTK, OSR1, WEE2, SCYL3, STK36, ULK3, MAP3K3, WNK3, TLK1

Column: gmb-34-1-587-suppl1.pdf-7-GCK
Caption: manually evaluated. Finally, 482 eukaryotic protein kinases and 39 atypical protein kinases were identified (**Table S1**)
Genes (37): MAP4K1, CSK, ALK, MAP2K2, TNK1, PTK7, MST1, MAP2K5, MAP2K3, DDR1, MATK, STK24, MYO3A, PAK5, MYO3B, MAP2K6, STK10, MERTK, DDR2, MINK1, MAP2K4, PAK3, MAP4K5, PAK4, STK25, TNK2, MAP2K7, PAK2, STK3, TYRO3, AXL, TAOK2, PAK1, MAP2K1, PAK6, SLK, STK26

Column: gmb-34-1-587-suppl1.pdf-7-MAP4K2
Caption: manually evaluated. Finally, 482 eukaryotic protein kinases and 39 atypical protein kinases were identified (**Table S1**)
Genes (46): CSK, MAP2K1, DDR1, MINK1, MAP2K7, TAOK3, TAOK2, TNK1, MAP4K3, MERTK, ABL2, MAP2K2, MYO3B, STRADA, PAK1, STK26, PAK5, DDR2, STK4, TYRO3, NRK, TNK2, MYO3A, MAP3K8, PAK3, MAP2K5, PAK6, STK3, MAP2K6, TAOK1, MAP2K4, STRADB, TNIK, SLK, PTK7, MAP3K14, MAP4K5, STK10, MAP2K3, AXL, ALK, ABL1, PAK4, MAP4K1, STK25, MATK

Column: gmb-34-1-587-suppl1.pdf-8-EGFR
Caption: manually evaluated. Finally, 482 eukaryotic protein kinases and 39 atypical protein kinases were identified (**Table S1**)
Genes (28): FGFR4, IGF1R, FGFR2, RYK, CSF1R, KIT, FGFR3, JAK1, PTK2, FLT3, PTK2B, FGFR1, TYK2, LMTK2, ROR1, MST1R, JAK2, RET, ROR2, MET, LMTK3, MUSK, FER, JAK3, FES, LMTK1, INSRR, INSR

Column: gmb-34-1-587-suppl1.pdf-8-EGFR_1
Caption: manually evaluated. Finally, 482 eukaryotic protein kinases and 39 atypical protein kinases were identified (**Table S1**)
Genes (47): PDGFRA, JAK1, RET, EPHB6, KIT, MET, MST1R, LMTK3, EPHA5, FLT3, EPHA1, PDGFRB, EPHB4, FGFR2, EPHA4, EPHA6, FGFR1, RYK, INSRR, INSR, EPHB1, IGF1R, EPHA2, EPHB3, LMTK1, EPHA7, EPHB2, PTK2B, ERBB3, TYK2, FER, ERBB2, LMTK2, ROR2, FGFR4, CSF1R, JAK2, PTK2, EPHA3, ERBB4, EPHA10, FGFR3, EPHA8, JAK3, MUSK, FES, ROR1

Column: gmb-34-1-587-suppl1.pdf-9-RYKL
Caption: manually evaluated. Finally, 482 eukaryotic protein kinases and 39 atypical protein kinases were identified (**Table S1**)
Genes (45): IRAK3, FGR, KSR1, TXK, TEK, MAP3K10, FYN, HCK, MAP3K11, SRC, PTK6, LCK, MAP3K21, BRAF, ARAF, TESK2, NTRK3, LYN, IRAK2, BMX, FLT1, NTRK2, LIMK2, SYK, MAP3K13, ZAP70, FRK, LIMK1, FLT4, TEC, BLK, TESK1, NTRK1, SRM, TIE1, LRRK1, ITK, MAP3K20, IRAK1, MAP3K9, BTK, KDR, IRAK4, STYK1, LRRK2

Column: gmb-34-1-587-suppl1.pdf-9-Unnamed_0
Caption: manually evaluated. Finally, 482 eukaryotic protein kinases and 39 atypical protein kinases were identified (**Table S1**)
Genes (46): TESK2, SYK, TEC, SRMS, LIMK2, KSR1, TEK, PTK6, ARAF, TIE1, TESK1, FGR, BLK, LIMK1, YES1, SRC, LRRK2, FLT1, NTRK3, LCK, MAP3K10, IRAK3, HCK, TXK, LRRK1, BMX, IRAK1, FRK, FLT4, MAP3K20, MAP3K13, FYN, STYK1, ITK, NTRK1, MAP3K7, IRAK4, IRAK2, BRAF, KDR, MAP3K11, ZAP70, NTRK2, TNNI3K, LYN, BTK

Column: gmb-34-1-587-suppl1.pdf-10-KSR2
Caption: manually evaluated. Finally, 482 eukaryotic protein kinases and 39 atypical protein kinases were identified (**Table S1**)
Genes (15): BMPR1B, RIPK2, ACVR1, ACVR1B, RIPK4, RAF1, BMPR2, ACVR1C, RIPK1, ACTR2, RIPK3, MLKL, ILK, BMPR1A, AMHR2

Column: gmb-34-1-587-suppl1.pdf-10-KSR2_1
Caption: manually evaluated. Finally, 482 eukaryotic protein kinases and 39 atypical protein kinases were identified (**Table S1**)
Genes (18): BMPR1A, BMPR1B, ACVR1B, RIPK2, RIPK1, ILK, ACVR1, TGFBR1, ACVR2A, RIPK4, ACVR1C, RAF1, BMPR2, ACVR2B, ACVRL1, MLKL, RIPK3, TGFBR2
